Paper: PMC11349380 (part 5 of 6)
Gene lists read by software from the paper's tables and supplementary files (Rummagene). Names were converted to human gene symbols, whatever the organism studied; row order is not kept.

Column: mmc2.xlsx-PROTEINS-Gene_Symbol
Genes (1718): CENPE, COA3, EPRS1, PSMC3, APOA2, CFB, PTP4A1, DCUN1D5, PDIA4, STAU2, PPP1CA, RAB38, MTHFD2, DNAJB1, SERPINB7, TUBA1C, LRRC15, RASSF9, PDIA6, AGPS, ARL6IP1, EIF3CL, POTEJ, ME3, TGM3, MRPL46, ETF1, H2BC13, FLG2, HNRNPA3, SKIC8, ETFB, RPL3, SLC25A1, IDH3A, FECH, PLBD2, CNDP2, RPS13, SLIRP, UBXN6, MIXL1, CKAP4, UBR5, RPL36AL, NEFM, HBG1, GNB2, HSPA4L, TUBB3, MARK2, FSCN1, MMS19, ERP44, VBP1, KRT36, AIFM2, DHCR24, KRT14, HDAC3, KRT12, PFKP, RPL39, TMEM109, CTSA, RCN2, EIF2S3B, RPS11, CASP14, EIF3H, NAP1L4, NEFL, FLNB, H2AC12, TPM4, ATP6V1B1, SEPTIN7, IQCF1, MYL12A, TKT, RDH14, RPS15, ATXN1, H2BC18, ORM2, CHD3, ACTB, TMED2, P4HB, KNG1, OXR1, HRNR, HLA-C, TRAM1, NDUFS1, ENO1, LGALS3BP, ACTC1, DAP3, FAF2, GOLGA4, PPP2R1A, NAPA, AGK, DSG1, C6orf136, NDUFA10, POLD1, SCPEP1, TLE3, SUB1, RPL36, SHMT1, RBFOX3, NCCRP1, PTBP1, CTNND1, RAB6A, FASN, TUBA3D, RPS28, UBR4, QKI, ITGB5, ACAA2, SUN2, POLR2B, DYNC1H1, SYVN1, TMOD3, GNA13, C9, PDHB, DRG1, ECM1, PRSS37, ARL5A, LACRT, RPS6KA1, FKBP4, ELAVL1, SLC25A12, MSMO1, PKM, NDUFA13, RPL12, SEC23A, AMZ2, RPL6, LANCL1, HFE, RTCB, HSP90AA1, AMY2A, S100A16, DDX41, S100A8, TMEM43, SPTLC1, TUBA4B, KRT80, UBE2G2, ALDH3B1, POLDIP2, SET, TIMCC, FAR2, UQCC5, ALDH3B2, CCT6B, ARF6, AMY2B, ACSL1, GFPT2, FEM1B, HNRNPA1, UBE3C, PABPN1, MED12, RAB6B, XPNPEP3, PRKAR1B, TRAPPC1, CLPB, HNRNPF, HBG2, FARSB, NAMPT, NAP1L1, DNAAF5, DDX39B, FHL1, KRT26, NSUN2, CUX2, KRT27, TXNDC5, RHOB, COX15, SNRPD3, SFPQ, DRC9, ATP6V1E2, DYNLL1, FBL, MASTL, RAVER1, CCL7, PPIA, SH3BGRL3, RAB8A, CAPN1, KRTAP16-1, XPO5, HK2, SLC25A13, DENND5A, MAP2K2, FARP1, ATP6V1A, JUNB, YBX3, UBE2E2, RAB2B, EIF3C, PLCB3, RAP2A, AP2M1, H2BC15, KDSR, RPS2, COX6C, PERP, EFTUD2, PPP1CC, LDHB, SEPTIN11, IRAK1, OPA1, CYC1, VDAC2, PDCD10, RPS3, RPL11, CEPT1, IMMT, PSMD7, UCK2, RAP2C, RPS29, TUBB2A, TUBA1B, ARL5B, CUL5, EHD4, MCM4, RALA, MAP7, AHCY, ASAH1, TST, HNRNPK, SLC25A17, ELAC2, CFHR3, CERS2, ACTG2, GGH, FEN1, NME1, MT-CO2, KRT33B, ILF2, CLPTM1L, PRKRA, PPP3CB, FAM162A, NTHL1, RRAS2, POR, HS2ST1, VWA8, H2AC6, NOMO3, RBX1, CHD4, H2BC3, XRCC5, SERPINA3, VPS4B, PARP1, RRAS, H2AZ1, SLC25A6, A2ML1, RHOA, ANXA7, RPL15, VDAC3, TFAM, DCAKD, PA2G4, UBE2D3, MYO1A, AZGP1, GDPD3, RBBP7, PLXNA2, YTHDF1, UGGT1, XPO7, ARL8B, NIPSNAP1, EGFR, MLH1, METAP2, ARFGEF1, COASY, QPCTL, PRDX3, ABCF2, ORC4, NPEPPS, SURF4, PLAA, ALDH18A1, KRT33A, RABL3, KRT31, H2BC17, PISD, PRSS3, EIF2AK3, COPB1, CALML5, KTI12, CLPTM1, ALDOA, H2AC25, GC, PDCD6, JHY, AAAS, LONP1, CPNE2, EIF4E, MPST, HAL, C1QBP, CAD, BUB3, SNRPF, LRRC1, SLC25A3, POTEE, TIMM23B, RPL36A, AAMP, YBEY, TOMM40, ARF4, RPS3A, ARF5, MCM8, PABPC4, ORMDL1, ACADS, RIC8A, PSMD10, ADPGK, MFN2, RPL14, PALM3, RAB6C, DNM1L, F2, YWHAB, EEF1A2, H2AC14, LY6D, ATP5PD, RAB5B, HAT1, TAF15, COPS4, CAPNS2, PGK2, AFG3L2, GLUD1, MRPL11, ORMDL3, RTL8C, PSMD6, TIPRL, APOO, YWHAG, C1orf226, LARS1, UCHL5, NEFH, CYB5R1, A2M, ALG1, ARCN1, APOE, ALOX12B, RPS20, ALDH2, RAB14, KRT78, PSMD1, SRSF3, AP1M1, TMEM161A, USP7, GAPDH, ALDH1A2, SERPINB3, PRKDC, MAST2, FUS, ACADSB, CREG1, YOD1, SLFN11, RAB32, GRWD1, MCM7, SFN, ELOVL7, PSMA7, KIF1A, CSNK1G2, IDE, STK39, TRMT10C, ECHS1, ACADVL, MYO1B, ACACB, PUF60, APOH, NDUFAF3, GNAI3, SNRPB2, PLXNA4, ACTR2, PTK6, DES, RPS16, BYSL, RAB5C, RAB25, ACAT1, LRRC59, HDAC2, RAB3C, DIRAS1, CCDC127, SCG2, RBFOX2, TPI1, STRIP2, TECR, IGL, MYO1C, EIF4E2, PRKCSH, AIMP2, YTHDF2, CTBP1, MYL12B, SRP54, NUDC, RPS9, KRT23, HTRA3, YBX1, MCMBP, RPS4Y1, IARS2, ACSL6, CNIH4, ACTA1, RPS23, SAR1B, UCK1, PRDX2, GGCT, S100A2, MRPL33, ALDH9A1, MRPL16, CCDC86, CS, B2M, ALDH3A1, CSTB, GPN1, XPO1, PDIA3, FLG, NME3, CCT7, MTHFD1, KRT79, PRPF6, EPB41L3, COQ5, MCM2, SRSF1, H2BC5, PCDHA8, MRPS2, ALAD, ATP5ME, YWHAQ, RRAGA, SERPINA1, KLK7, RUVBL2, CAPZB, LBR, PPP2R2B, SEPTIN8, KLK5, KARS1, STRN4, PPIF, SDHA, PRPS1, RPS6, CAB39, PI4K2A, LMF2, CDK11B, RPL26L1, ATP2A3, UBL5, CUL4A, TOLLIP, LDHA, KRT16, MPC2, RPL8, MAST4, DNAJB6, CHD5, CTPS1, MFGE8, RBM14, DSP, CDK10, KRT83, STRN3, AARS1, MRPL30, CAPRIN1, HSPE1, DDX3X, RAB29, TRIM23, S100A7A, MRPL53, TIAL1, RPS5, PRDX6, RANBP3, ADAM10, PAPOLG, RPL21, HSD17B4, KRT20, TUBA1A, SRSF4, RAB31, RBSN, RNH1, HNRNPCL3, G3BP1, CP, GIPC1, PLXNA1, PCBP2, DDOST, SCGB2A1, KRT84, GSTP1, AP2B1, MTHFD1L, H2AX, SERBP1, SERPINB4, MRPL22, ACP1, PRMT1, SPCS2, UMPS, AIFM1, MRPS11, CDK11A, SRP9, GNAI2, LETM1, KRT75, CREB1, NAA10, PDS5A, CTTN, GNAL, ILF3, PTP4A2, HNRNPCL2, PFKM, ARFGEF2, SF3B3, BPIFB1, ATP5PO, TUBA3E, PSMD2, H2AC21, CSNK2A1, EIF4A2, DHRS7B, SERPINA12, ARMC6, DDX46, PDHA1, MRPS18A, ANXA5, ALG2, KRT73, DARS1, SRPRA, DNAJA1, RPLP2, S100A14, PSMD12, ACKR1, COL1A2, A1BG, SAE1, GPI, TLK2, FBXO32, RUVBL1, EIF3D, MTARC1, S100A6, SMARCA5, LPGAT1, CRTAP, H2AZ2, TBL2, ARL1, NSDHL, GOT2, PRPS2, RARS1, GET4, BPIFA1, SAR1A, EIF3B, DBN1, TMED10, C4A, PIK3C2A, PSMC6, RPSA, ISYNA1, VDAC1, RRAGB, CTSB, MAST1, EIF3E, UNC45A, CSTA, HYOU1, FFAR1, ITGB7, PAICS, TTC19, RHOC, DDX4, PTRH2, S100A7, MYH9, KRT76, PSMC2, SBSN, RAB3B, MYO6, SETSIP, G3BP2, PID1, TARDBP, FLOT2, CNOT1, CNP, FASTKD4, IPO7, RPL31, APOD, PPP1CB, SLC41A2, IMPDH2, ANXA4, SPTBN1, GNAQ, PSMA1, GSTK1, GM2A, GLUD2, RAB13, EIF4A3, PPM1F, PLCB4, GET3, MAP2K1, MRPS26, ANXA6, H2BC26, HNRNPL, GANAB, G6PD, MYL6, INO80, CLTC, HNRNPA1L2, EHD1, CST6, KRT2, CLU, RPS12, ME2, BRAF, PLD3, TLE4, UFL1, SRP14, ARL8A, ATAD3A, TRIP13, NSF, GALK1, TMPRSS13, EIF2S1, SRSF7, NAPB, LOC102723407, HNRNPR, NIPSNAP2, RBFOX1, IARS1, RAC1, CCT4, LRPPRC, RPS7, RPS4Y2, KRT71, RPLP0, MTOR, DLST, COXFA4, DNAJC7, DSC1, GATD3, TUBA4A, SLC25A4, SNRPD1, MTG1, PFKL, ATP2A2, CST1, HLA-E, AUP1, BAG2, TMEM167A, YWHAZ, SDF4, RACK1, ACTN4, FKBP11, EMC2, PHB2, CSNK2A3, NOC4L, HNRNPM, KRT1, CLPX, PSMA8, PPP2R2C, OLFML3, GSPT1, VAMP3, CMPK1, MYH11, BLMH, CNOT9, ADRB2, TUBB, TGM1, UPF1, VAPB, RPL13A, SLFN13, IL37, DEK, LEMD2, EMC3, RAC3, NDUFS8, SLC41A3, SERPINB13, RAD51, STAG3, PTBP3, PPP3CC, PNP, ITGB2, RAB9B, USP5, RANBP1, PIP, CCDC88B, SEC61B, KRT17, PAM16, RAB7A, KMT2C, HNRNPU, PPP4R3A, RPL5, RPL37A, KRT81, NDUFAF2, ATP6V1E1, GNG12, DDX1, RAB18, ARPC2, UFD1, HPR, CBX3, MTX2, HNRNPA0, CAPZA1, FLNA, TIMM44, TRMT112, MARS1, IDH1, EIF5A, SCO2, YIF1B, JUP, LIG3, EHD2, VTN, PSMB2, CFL1, SLC41A1, FRY, MRPL34, FLOT1, PPP2R2D, CHPT1, CSNK1G3, PUM2, AP2A2, CFDP1, TMX3, CAPN2, TIMM50, RGS11, TRIM4, LCN2, SMAD4, ARF1, TUBB8, RPS6KA2, FABP5, OAT, LYZ, UBB, MAIP1, DNAJB9, ALOXE3, GRK2, NPEPL1, ITGB1, HSPA8, HNRNPH3, LPCAT1, ATF1, FASTKD1, NDUFB10, RBMXL1, ATP5F1D, HSPA1B, PSMA4, TARS1, STRAP, ATP5MK, RFC5, CFL2, ATP13A1, SAMHD1, RPL30, RPL23, DCAF6, IRS4, PPP4C, LOC102724023, RAF1, RPL17, IL36G, PPP2CA, COX4I1, NOP2, RPS6KA6, H2AC7, COPS8, GNA11, ANXA11, SEC61A2, S100A11, ATXN10, HLA-A, KRT28, VPS35, ARF3, AMY1A, RPL3L, ENO3, MOGS, NAA11, APOC2, UQCRC1, PSMD11, TIMM23, RPS27, COPG1, KRT35, SFXN1, UBE2N, SERPING1, AHNAK, PRDX4, NACA, TPM3, APMAP, SEC61A1, HINT1, SAMM50, APOA1, VSIG8, EEF2, STIP1, SCAMP3, ATP6V1B2, ZNF888, SDF2, VAT1, IMPDH1, TTN, EEF1D, DRG2, SRSF8, AP3D1, WDR17, ATAD3C, RPS19, MRPL14, TALDO1, ALDH1A3, UBC, UBE2E3, MAST3, KIF1C, KRT38, PRPS1L1, RIC8B, UBE2E1, HNRNPCL1, MYL6B, IER5, ALDH7A1, PNO1, IDH2, MSH2, MAP2K7, DCXR, STATH, NOL7, EIF3I, DDX5, ATP2B2, PGRMC1, SERPINB12, RAB30, IQCF2, LCN1, SLC25A5, RPL10L, NDUFS5, DPM1, S100A9, EIF2S3, DNM1, CDSN, CTBP2, KRT6A, HADHB, RPL29, HRAS, XPOT, TTR, HPX, PEX16, PIGR, IVD, ACSL5, CTSH, CUL1, MRPL17, NDUFS3, POTEI, CFAP20, PRPH, DNAJB2, CCDC22, HLA-B, PSMA6, KRT85, SEL1L, RAN, PSMD5, PSMD3, GSPT2, OGFOD3, PRKCD, IGF2BP2, RPS6KA3, CAPNS1, PTPN2, KRT4, NDUFA12, RPL27, KIF1B, VPS4A, PMPCB, SYNCRIP, ORM1, EIF3A, ATP1A1, HACD3, STON2, PNPT1, SERPIND1, CNNM1, PLOD1, TUBAL3, RALY, DPH2, GSDMA, PPIP5K2, GFM1, TMEM97, RNF113A, RPS4X, YTHDF3, NT5C3A, SERPINC1, IGF2BP1, NDUFAF4, RPL13, NRAS, TMEM131, ATP5MF, EFHC1, TRAP1, HLA-G, HNRNPA2B1, LMNA, MAT2A, TMEM11, H2AJ, P3H4, SEPTIN14, SGPL1, UTS2, KPLCE, RDH11, PPT1, PYGB, KRT77, LMNB1, MRPL55, RALB, NFS1, GFPT1, PKP1, TRIM28, DNM3, EPHX1, PSAP, SND1, FAM3B, RPL24, APOC1, TPP1, IMPA2, PPIP5K1, SEC22B, ELOVL1, DSC3, KRT6B, TRUB1, TLN2, RAB8B, VCP, IDH3B, RTL8B, PSMB7, GNAS, NDUFS6, DNAJB12, TMED9, PYCR1, RPL34, HNRNPC, STAU1, H2BC9, PSMD14, ETFA, CCT6A, HELLS, CRYZ, DYNLL2, INA, MFN1, PCNA, EIF3L, PFN1, RPL23A, TUBB4A, ACADM, ENO2, RAB21, ANK3, PPP3CA, RAB1A, SACM1L, MYL9, ALB, RBMXL2, RAB10, HSPA2, TUBB6, RER1, RAB2A, C3, RPL4, CYB5R3, DDX39A, HARS1, VAPA, KRT19, BTN2A1, TLK1, PABPC1L, CLTCL1, HSD17B10, BCAP31, ARPC4, XRCC6, KRT5, NME2, NVL, TMX1, HTRA2, KRT9, TSLIG3B, ATP2B3, HMOX1, SNRPC, H2BC14, NMT1, HNRNPDL, KLKB1, EIF2S2, DDX19B, SUCLG1, DDX47, SNX32, TLE2, DDX19A, PPP2CB, LGALS3, DNAJB11, DDB1, ATP5PB, RAC2, COQ8A, PDHA2, CCDC47, RBMX, PGAM5, TIMM29, PPP4R3B, ERLIN1, KRT10, UBIAD1, PSMC5, ATP5F1A, FDXR, RPL19, EPPK1, RTL8A, APRT, LAMP1, DLAT, ACTG1, NOP53, PEG10, VIM, ACACA, RPL10A, RAB11B, PUM1, NDUFA9, ALYREF, MRI1, HSP90B1, EHD3, YWHAH, CAND1, ERGIC1, ATP5MG, RPS18, PCYOX1, KRT15, DTYMK, ITIH4, CPVL, KRT7, IVL, RPL18A, FLNC, TXN, CTNNB1, MYG1, ATP12A, ATP5F1C, HDLBP, PSMD8, CUL4B, ARHGEF18, VARS1, PC, DDX21, APOC3, SYNGR2, DNAJA3, STUB1, MRPS34, DNAJA2, PARVB, PRDX5, RAP1B, HNRNPD, SLC3A2, CKB, RPS24, KRT72, SRSF6, APOA4, NONO, DAD1, HNRNPAB, UBE2D2, UQCR10, SHLD2, HSPA4, YARS2, NOP14, HSPD1, MATR3, DHCR7, SEMG2, EEF1A1, STRN, PABPC3, BSG, ACOT8, TUBG1, MYH10, TUBB4B, CHP1, ORC6, EEF1G, RANBP6, DNM2, RAB1B, PRSS2, NUCLEOLIN, RAB9A, EEF1E1, HSPA9, SNRPB, ATL1, PREB, RPA2, PTPN1, SEPTIN2, KRAS, KPRP, MYBBP1A, RPS10, H2BC12, H1-2, SLC25A11, SNRPA, IPO5, CALU, SKIC3, ABCF1, LTF, DDX17, RFC4, H2AC20, HBZ, HKDC1, CSE1L, RUNX1, NTPCR, RAB4B, VPS25, WDR5, MAT1A, SRSF2, EIF3F, CUL2, ZNF701, ACTN1, COX5A, RPS25, SRRT, FANCI, DIS3, GLRX3, FAR1, DNAJB8, NPM1, HM13, UBA2, WBP2, EIF5A2, RAB23, RAP1A, PABPC1, GBA1, RPN2, ERLIN2, ESYT1, ACSL4, FADS2, PSMD4, HSPB1, RDH13, LPCAT3, KHSRP, KLK11, SDHB, GNA14, MDN1, SNRPA1, MRPS21, ZG16B, SNRPE, HSPA1L, UXS1, SRPRB, SFXN3, CST2, ACTA2, HNRNPH1, YME1L1, EIF3G, SHMT2, PCMT1, FDFT1, NDUFS2, RFC2, RPL7, IGF1R, TPM2, CFH, TMED4, MLF2, RAB35, RAP2B, CDC42, NDUFA5, TOR1AIP1, ATP2A1, GARS1, RRM1, RRAGD, SORD, MSI2, CHST14, COPB2, MAPK1, RPS8, STT3B, OCIAD1, TYMP, CDK1, DHX15, SSR4, H2BC21, UCHL1, NOMO2, TUBA8, CAND2, FRYL, ATP1A3, IDH3G, PSMA5, NUDT21, INSR, FKBP8, HPRT1, AHSA1, ATP1A2, PPP2R1B, COA7, KATNAL2, H2AC1, TUBG2, RPL28, APCS, PRPF8, MLEC, UBA52, RTN4, PSMD13, RAB6D, TRIM29, EIF5AL1, PPP4R4, NOMO1, ST13, DNAH8, PZP, CCT2, PCBP1, ATP5F1B, DDX3Y, TNPO1, PRR23D2, HSDL1, MCM3, EEF1B2, IGF2BP3, AURKAIP1, RPS26, GAPDHS, SRP68, SCD, HDHD5, SMARCA1, SIGMAR1, CCT5, TOMM70, GNB3, DHX9, GPD2, HSPA6, RBM4B, RPL35, RNGTT, CCDC175, EMD, CAT, PHGDH, HP, PSMB6, PLBD1, MCM6, ALDH3A2, SKP1, MDH2, VAMP2, RPN1, YWHAE, SEMG1, SSBP1, PCCA, RCN1, RHEB, BLVRA, CIT, VCL, RHOT2, CHCHD3, MTX1, PLEC, UBE2M, NARS1, TM9SF3, STXBP3, NDUFV1, HSP90AB1, RFC3, RPS14, PSMA3, PBDC1, MSH6, RPL35A, HSD17B12, ACSL3, MRPL58, AVPR2, PPIE, RAB3D, PSMC4, KPNA2, CSNK1G1, GPHRB, TARS2, KRT37, PKLR, RRAGC, IPO4, LAP3, ERP29, SERPINB2, GPX1, CPNE3, U2AF1, RPS17, H2BC12L, ANXA1, KRT25, RAB11A, ANKRD61, AHSG, DCD, CANX, TMEM126A, RPS15A, CCT8, HAX1, H1-10, ATAD3B, RPL26, TMEM70, METAP1, EIF4G2, RPS27L, TLE1, KIAA2013, SRRM1, CHCHD1, PHETA1, SNRPD2, PSMB5, SERPINB5, ITIH2, PGK1, ZMPSTE24, MAP3K15, RIMOC1, RPL22, EARS2, EMC7, SDR9C7, ATAD1, RPL7A, LMAN1, PRSS1, IGLL5, AK4, RO60, KRT3, DDX25, COPG2, PSMC1, UQCRFS1, RAB3GAP2, HBD, MRPS7, YARS1, ERCC2, SCGB1D1, HADHA, DDX27, TMEM33, CALM3, SDF2L1, HSPA5, GNB1, AK6, CCT3, ELOC, APOB, TRAPPC5, STT3A, IQGAP2, C4BPA, HK1, CUL3, SNRPN, SLX9, CALML3, TMPO, HDAC1, ANXA2, COPA, MRPS23, MRPL57, HBB, PEBP1, LRRIQ4, SLC27A2, ARL2, FARSA, MRPL10, RPS21, ORMDL2, LMNB2, PPA1, ACTBL2, GSN, JCHAIN, PTBP2, ESYT2, GCDH, CCDC178, GNB4, PSMB1, DMBT1, ME1, PHB1, LYPLAL1, SMARCE1, RANGAP1, CTSC, TOR1A, PRDX1, KRT6C, CALR, QARS1, KRT86, TRABD, DNAJC19, EMC1, PIKFYVE, CDC37, KRT13, ARG1, RBBP4, GOT1, PYCR2, PMPCA, MSI1, GRPEL1, DNMT1, RPL38, RPL27A, SLC25A31, DNAJC10, MCM5, C5AR1, HNRNPH2, SEPTIN6, PGRMC2, EIF4G1, RPS27A, LRG1, DLD, SEC11A, POF1B, EIF2AK2, H1-4, GMPPA, EIF4A1, HSPH1, TCP1, TADA2B, KRT8, KPNB1, PPP2R2A, NSUN4, RPL32, UBE2NL, SEC63, GPNMB, PSMB4, NDUFS7, RAB12, ATP6V1H, COPZ1, PSMD9, COPE, RBM4, CTSD, TGM5, ECI1, DSTN, KRT18, SELENOV, H2BC11, HDDC2, PPIB

Column: mmc2.xlsx-Stimulated_vs_Unstimulated_E1-Ensembl_Gene_ID
Genes (926): CTBP2, GET3, YWHAG, GRK2, RAD51, G3BP1, HSPA6, ACTR2, ATAD3A, FARP1, DDB1, KRAS, GBA1, PCYOX1, ARF3, LTF, ARF5, HNRNPU, EIF4A1, SEC61A2, SLC25A3, RPS19, MAPK1, RAB5B, JUP, RPL10A, GANAB, RAB25, DNAJC7, H2BC17, LYZ, MYH10, DNM1L, MYL9, SERPINA1, KRT80, ANK3, APMAP, YTHDF2, ALDH7A1, RAB3GAP2, MCM7, PSMA3, HADHA, PFKP, GNB1, CUL1, CCT5, ACTA2, RPL31, ALDOA, PDIA4, HBG1, IVD, AK4, STON2, LMNA, RPL9, KRT8, TMPO, CSTB, DRG2, TARS2, TRIP13, HNRNPH3, SEC61A1, RPL21, DNAJB1, TUBG2, FASN, RDH11, HNRNPA0, RAB21, RALB, ATAD3B, MCM6, TMED10, TUBA3D, H2AJ, VCP, HBZ, IARS1, EEF1E1, ASAH1, UFL1, HBD, KRT72, C1QBP, HNRNPA1L2, RPSA, PPIA, RPS15, AIFM1, RBMXL1, DNAJB11, RAN, PSMD13, RPS4Y1, PRPS1L1, IMPA2, PSMB5, VIM, PDHA2, DNAH8, RAB11B, RPL15, RPS8, PDCD6, PUM2, DARS1, ACSL1, ARG1, XRCC5, POF1B, HNRNPAB, PLBD2, TMPRSS13, HAL, RBMX, HKDC1, SRPRB, GDPD3, PPP2R1A, PRKDC, DDX4, RAB3C, PSMD3, ALDH3A1, PPP2R1B, EIF4A2, PPIB, A2M, RPS21, UBE2N, DSC3, KRT19, MTARC1, APOD, RPS7, TUBA1A, PPA1, PHB1, CNNM1, GNAQ, MDH2, RPS4Y2, RUVBL2, NOP14, RPL36A, C3, CIT, KRT18, RPS12, RPS13, DMBT1, UCHL5, AAMP, RAB6A, VDAC1, PDIA6, RAB9A, SLC41A1, RCN2, RPS3, RRAS2, PNP, PIP, PABPC3, ARF4, SERPINB12, ACTA1, HSPB1, ACTC1, QPCTL, QARS1, FANCI, DSC1, ALDH3B2, SCGB1D1, SBSN, S100A9, ACKR1, RPS2, DNAJC10, OPA1, ARF1, EMC1, ARL8B, EIF2S3B, IGF2BP1, EEF1A2, RFC5, RANGAP1, DDOST, EHD1, AP2B1, EMD, DCXR, LY6D, NOL7, POLR2B, UBC, VDAC2, RPS10, AMY2B, DDX39A, PLCB4, RPL23, HACD3, TUBG1, MARS1, CTBP1, EEF1G, RPL12, P4HB, DDX5, BLMH, VAMP3, PSMC1, ATP5PD, RUNX1, LGALS3BP, RTCB, FLNB, COX4I1, TPM3, RPL17, PMPCB, ACAA2, RPS14, PDIA3, EIF3I, RIC8A, EIF5AL1, PLOD1, TYMP, PI4K2A, UBE2D2, PYCR2, HSP90AA1, NTPCR, ACADS, STK39, SRP54, PSMC3, GNB4, PCBP1, RPL10L, GPNMB, RAB8B, UTS2, DYNC1H1, AHNAK, IMPDH1, KRT78, CPNE3, PGK1, RAB14, RPS6, RPN1, IGF2BP3, SLC25A11, IER5, TIPRL, PSMB1, CLPX, TMEM43, DRG1, MLEC, ANXA7, PSMC2, ALDH3A2, CAND2, KRT86, ORMDL3, HNRNPA2B1, ABCF2, ERGIC1, AHCY, PFKM, TXN, HSD17B4, NONO, HSPA9, CAPNS1, ESYT1, RAB2B, SRSF8, XPO7, OLFML3, EHD4, KPNB1, RPL34, KRT6B, GPX1, EIF3D, FABP5, LBR, PKP1, YBX1, CS, RPS3A, RAB8A, SNRPB2, SEC11A, RER1, S100A7, EPB41L3, ANXA5, ERLIN2, TALDO1, CTPS1, RCN1, CMPK1, SRRT, YWHAB, PSMB4, CCT4, UCK2, RPL22, RAB18, RAC1, ANXA1, GLUD1, COXFA4, RPL13, AARS1, XRCC6, SACM1L, RPS15A, BAG2, SNRPD1, COA7, RPL37A, H2AC20, EIF5A2, PDHB, IVL, RHOB, ARL2, PSMD4, TMEM33, STT3A, SKIC8, HAX1, SRPRA, ACTG2, FLG2, VDAC3, AZGP1, CKB, RAB6B, CCT3, TUBA3E, RABL3, PPP2R2C, ATP1A3, TMX1, UBE2M, ACADSB, PHB2, PUM1, CCDC47, CCT8, PSMA7, CLPTM1, GAPDH, HSD17B10, ARF6, NEFL, UPF1, RHOT2, KATNAL2, RALA, H1-2, CFL1, CYB5R1, PDHA1, KRT79, DLD, MRPL11, ORM2, ACTB, COPE, HSDL1, MTX1, ARL8A, EPPK1, IPO5, SNRPN, TUBA8, MCM4, RPL36AL, DDX3Y, PSMD7, TTR, SRSF6, HDAC2, KRT17, CAPN1, INA, NFS1, PPP2CA, ADRB2, VAPA, RBM4B, RAC2, ARCN1, HP, PRPS1, PRKCSH, NDUFS2, GALK1, HADHB, ALDH3B1, NAP1L1, RPL39, RPS5, ELAVL1, FLOT2, EMC2, RAB1A, YWHAH, RPL28, ETFA, NIPSNAP2, HLA-B, SSR4, BUB3, PRDX4, MOGS, RBBP4, CLTC, KRT6A, APOA1, PABPC1, GGH, LAMP1, RPS20, GATD3, PARP1, PPP2R2A, GAPDHS, TTN, SCO2, EARS2, KLKB1, PGAM5, LCN1, KRT7, MFN1, ATXN10, KPRP, UCK1, RPS27A, PRDX1, FAF2, HSPD1, KRT83, PSMD6, ATP2A1, TUBB6, CTSC, ENO1, SFN, IDE, HSPA5, TMED4, UMPS, POLD1, PPP3CC, DNM2, PCMT1, PSMD8, H2BC11, HSD17B12, RPS11, MYH9, PID1, FLNC, KRT27, ATP1A1, NME3, YTHDF3, CAT, DLAT, AMY1A, TGM3, PPP3CA, DHCR24, MYL12B, RPL38, DDX3X, ILF2, SEC63, RAB7A, PRSS3, EIF2S1, RPL19, ERP44, MCM5, ATP12A, OAT, SLC25A1, LANCL1, RAB1B, AMY2A, ACADVL, NDUFAF4, COPB2, NTHL1, PEG10, ATP6V1A, HNRNPA3, KRT76, ANXA2, ATP5F1C, RPS26, SLC25A5, PLCB3, SEPTIN2, SLIRP, SEMG1, IDH3A, PZP, FUS, G6PD, NVL, HNRNPD, H2AC14, TARDBP, CYC1, TUBA4B, LARS1, HSPA8, STIP1, DCUN1D5, RAP2C, ALDH18A1, SEC22B, CTSD, TRIM28, SLC41A3, PTBP3, SCGB2A1, GNAL, ACTG1, RACK1, PARVB, PGRMC1, TUBB2A, ALG1, CCT6A, DNAJA2, RPLP0, RPL7, SNRPB, ISYNA1, TECR, SDF2L1, UBR5, ACP1, EIF2S3, RPS27L, CCDC175, GNA11, HK1, PLD3, SLC25A13, HNRNPM, ALOXE3, TRAPPC5, MFN2, EIF4A3, S100A8, CALM3, RPL6, RPL24, NEFM, SMARCE1, TRIM4, KRT5, DSG1, EEF1A1, CSTA, PTPN1, PSMA1, IDH1, HSP90AB1, PSMD1, ACADM, CKAP4, SDF2, ARL1, HSP90B1, RHEB, TMED9, SMAD4, SERPINA12, GSDMA, CPVL, FEN1, FBXO32, HNRNPC, DES, KLK11, TMX3, HNRNPA1, NDUFV1, CLU, TLN2, NDUFA5, SRSF2, IMMT, BLVRA, RPL13A, ACSL6, KPLCE, ACSL3, POLDIP2, LMNB1, PSMA5, TOR1AIP1, RHOC, SLC25A31, TUBB3, GMPPA, CAD, DHRS7B, RAB35, COPG2, MTHFD1L, PPP3CB, DNAJA1, SET, H2AC7, UGGT1, ATP1A2, APOA4, LPCAT1, SRSF3, PPP2R2B, COPB1, LAP3, KRT16, GOT1, KRT2, SRSF1, NUCLEOLIN, AVPR2, HRNR, ALOX12B, RAC3, RPS23, TFAM, MSH6, EIF3G, YOD1, PPIF, HDHD5, YIF1B, COX6C, MAT2A, CALML5, C1orf226, MCM3, NSDHL, ERLIN1, DHCR7, A2ML1, TOMM40, SDHA, PPP2R2D, PSMD14, RPL30, SLC41A2, SLC25A6, NDUFA9, CUL5, FLG, RFC2, ADPGK, PSMA8, RPL27, DPH2, KRT13, PABPC4, CASP14, EFTUD2, STRAP, PSMA6, IDH3B, RAB11A, PFKL, H2AC6, DSTN, RPL27A, RAP2A, GOT2, NSUN2, CCT2, HNRNPH2, CFL2, GNB3, PSMD2, CNDP2, GNA14, COPA, PIKFYVE, PKM, HSPA4L, CPNE2, DAD1, CAND1, HPR, ATP6V1B2, ALB, RARS1, SCPEP1, PCNA, MTHFD2, DENND5A, UBE2D3, PSMA4, NME2, NPM1, PRPH, APOA2, RHOA, LRRC59, LACRT, ACAT1, SYNCRIP, CLTCL1, CUX2, APOB, FLNA, RPN2, RBM4, CAPN2, GNB2, COQ8A, DSP, KRT10, RAB4B, SPCS2, ILF3, TMEM131, ATP5MK, RAP2B, PRDX6, PRDX3, PSMC6, TUBB4B, RPS28, SNRPD2, RPS16, NCCRP1, KRT85, YWHAZ, HNRNPK, HNRNPDL, LETM1, PSMC5, AFG3L2, IDH2, STRN3, MPST, SHMT2, TARS1, HPX, RPL35A, CNP, DBN1, SFXN1, PPP1CB, CSE1L, TRAP1, TMEM167A, MTHFD1, CUL3, ATP5PB, ETFB, HTRA2, EIF3L, UQCR10, RPS27, EIF4E2, JHY, RRM1, KRT77, SLC25A17, SERBP1, NUDC, RRAS, SYVN1, TPP1, NME1, GM2A, VCL, NDUFA10, ME1, APRT, PRDX2, ELOC, NIPSNAP1, PCBP2, SDHB, HNRNPF, PRR23D2, PSMD11, CCT7, PRPS2, DPM1, RPL5, MAT1A, DHX9, KARS1, XPO1, PSMD9, KRT71, GNAS, TCP1, RANBP1, RPL23A, PHGDH, ARPC4, KRT14, ATP2A2, UBR4, HSPE1, IMPDH2, LRPPRC, HSPA4, SERPINB3, OCIAD1, SNRPD3, ATP5PO, MRPL17, KRT9, HARS1, RAB2A, KPNA2, LGALS3, EFHC1, TADA2B, RFC4, DCD, JCHAIN, C5AR1, H2BC21, RAB10, MATR3, KRT25, HBB, H2BC3, FECH, BYSL, TUBB4A, YTHDF1, FARSA, PTBP2, MSH2, DTYMK, IRS4, UBA52, TIMM50, S100A16, KIAA2013, UBB, HK2, SAR1A, RPL26, RAP1B, ARMC6, KRT4, VPS35, KRT1, CYB5R3, PFN1, GSTP1, LMNB2, VWA8, SUCLG1, HDAC1, ATP5F1A, LDHB, CLPB, EIF3B, RPS4X, SFPQ, TNPO1, PMPCA, S100A14, PC, AUP1, PCCA, EEF2, TOLLIP, ATP6V1B1, ATP5F1B, VAMP2, DNM1, EIF4E, CDK1, CHCHD3, RPL11, RAB5C, SNRPA1, VPS4A, H2AC12, SETSIP, MYL12A, YARS1, SRSF4, PTPN2, GGCT, RBM14, HBG2, APOE, NAPA, TPI1, NDUFA12, PPP2CB, RPS24, EPRS1

Column: mmc2.xlsx-Stimulated_vs_Unstimulated_E1-Gene_Symbol
Genes (988): MSH6, COXFA4, DRG2, BLMH, APMAP, SRSF8, PPA1, LACRT, PRSS1, ERGIC1, ATP12A, GGCT, TARS2, JCHAIN, RABL3, KRT80, HSPA8, TTN, G3BP1, EEF1A1, PFN1, PTBP2, NSDHL, ARMC6, SRPRA, LGALS3, RHOC, SETSIP, PDHA1, DDX3Y, LARS1, PNP, SERPINA1, FLOT2, PRDX4, HBB, CALML5, H2AC14, RPL12, RPL39, APOB, FAF2, PEG10, XRCC5, RPS18, HNRNPA1, SEPTIN2, NTPCR, RPS21, SERPINB12, DNAH8, HSPA6, PDHB, SERPINA12, H2AC25, RAP2C, RAB11A, ACADVL, UBE2D2, PGK1, RPL7, UCK2, AVPR2, PPIB, CAND1, STK39, ALDH3A1, TPI1, RPL36AL, NDUFAF4, H2AC6, RPL26, ATP5F1C, XPO7, SRSF1, EMD, NONO, UBE2NL, SLC25A13, AARS1, PCBP1, PKM, PSMD9, DHCR24, EHD4, HADHB, RPLP0, HSP90AA1, AMY1A, TGM3, PYCR2, MYH10, HACD3, CDSN, HTRA2, ETFA, RAVER1, HK1, RBM14, HSPB1, HNRNPA3, YTHDF1, C1QBP, GGH, PSMC6, GNB4, HNRNPC, KARS1, CTPS1, HDAC2, RPL10A, TUBA1A, SLC25A6, CYB5R1, PABPC4, EIF2S3B, MCM5, DNAJB11, AFG3L2, IVD, DARS1, JHY, ALOX12B, RPS15A, ACAA2, ALDH18A1, BYSL, RPS4X, DDX4, DRG1, RBBP4, YOD1, KIAA2013, TPM3, NOP14, RAB25, KRT5, ELAVL1, PDCD6, EIF5AL1, NDUFA5, PIKFYVE, NME2, YWHAE, KRT86, LBR, DDOST, LCN1, GSDMA, RPS17, CUL3, ARPC4, CLPTM1, PZP, SLC25A5, HAX1, RPL27A, COX4I1, EMC1, TUBB6, CHCHD3, SEC61A2, EIF4E, PPIF, PRKCSH, RPS27L, ATP6V1A, CLPX, PPP2CB, MDH2, CSE1L, SFPQ, IGF2BP1, PDIA4, EPB41L3, FLG, RPL34, SDF2, MRPL17, TMED9, UBE2N, CUL1, AUP1, RPL15, ACTC1, RPL6, TRIM4, MARS1, NOL7, PLD3, PSMA1, COPA, IMPDH2, SDF2L1, ABCF2, TOLLIP, PLOD1, DSP, RPL27, SLC41A3, SDHA, TMX1, HLA-B, KRT4, EPRS1, RPS10, PTBP3, ARCN1, RIC8A, RPL37A, PHB2, SCO2, RPS11, IDH3B, MTHFD1L, A2ML1, TARDBP, DHX9, OCIAD1, SET, SPCS2, CNDP2, HDHD5, POLD1, ATAD3A, RANGAP1, CAPZB, MFN1, RAB9A, TUBA4B, TXN, SNRPB2, RHOA, TUBA8, SLC25A11, RFC5, RPL36A, KRT6B, TUBG2, OAT, CYB5R3, ADPGK, RPL13A, HNRNPH3, MRPL11, ERP44, DNM1, SNRPD1, NDUFV1, SCPEP1, AMY2A, SDHB, KRT23, ASAH1, TTR, PSMD7, RAB4B, EEF1G, RPL23, KRT27, LMNB1, HNRNPR, TCP1, CCDC175, NOMO1, DSC3, CALM3, CLTC, ETFB, CAPN1, EIF5A2, IER5, H2BC11, HNRNPH2, RPS9, ANXA7, KLKB1, H1-2, TMEM43, HDAC1, MCM7, TUBA3D, DNAJC7, GOT2, LDHB, ACTR2, PCCA, ACTG1, PABPC1, PRPF8, DHRS7B, APOA2, RPL22, HSPA5, TECR, SERPINB3, TLN2, CDK1, RTCB, RACK1, EHD1, MSH2, SEC61A1, NPM1, GPX1, PCNA, KRT18, PPP2R1B, PSMC5, PSMA4, CTBP1, SKIC8, MATR3, STIP1, PFKP, PSMD1, TUBG1, UBA52, COPB1, RPS3, VPS35, IRS4, CSTA, KRT8, C5AR1, HYOU1, PSMA3, ACTG2, POLDIP2, AHNAK, LY6D, PDIA6, DSG1, LRPPRC, EIF2S1, RALA, S100A8, MCM3, VAPA, CYC1, RFC4, SMAD4, MYL12B, KATNAL2, SRSF4, NCCRP1, RAB35, SSR4, RBM4B, FANCI, ACTA2, RPL21, EIF4A2, HBZ, PPP3CC, CS, RAN, RANBP1, RPL17, EIF2S3, TRAPPC5, ARG1, UQCR10, RPS26, IMPDH1, RAB3C, KRT72, ARF3, C1orf226, HNRNPM, YWHAB, PRPS1, RPS27A, HSD17B4, SACM1L, YTHDF3, ATP5PD, AZGP1, ALDOA, INA, RHEB, KLK11, RDH11, SLIRP, PRDX3, ARF6, GATD3, TNPO1, BUB3, ACSL3, ARF1, ALDH3B2, NIPSNAP1, YWHAH, KRT37, EIF4A1, PPP2R1A, PPP1CB, RAB8B, CCT6A, PIP, COPE, SLC41A1, NDUFS1, S100A16, VCP, DNAJA1, ATP5F1B, NEFM, TPP1, KRT7, APRT, DNAJB1, GSTP1, ARF5, CNP, RBMXL1, POLR2B, MTARC1, NOMO3, TMPRSS13, SNRPN, LTF, PSMD6, GNB2, SEC63, ACTA1, RAB5C, LAP3, RDH13, CANX, HK2, DSC1, HSP90AB1, MOGS, HSDL1, EEF1B2, KRT10, KRT85, ACSL1, DNAJA2, RHOB, SYVN1, ATP1A1, TOMM40, RPL31, AAMP, RPL11, RBMX, RAB2A, IVL, RRM1, MAT2A, S100A14, ESYT1, ACADS, PSMD2, PPP2CA, ATP5MK, SLC25A17, CTSD, CCT5, RUVBL1, STRN3, DHCR7, RARS1, FECH, H2BC26, KRT78, C4A, DBN1, HBG2, PSMD14, YWHAG, HKDC1, PDHA2, GNA14, RAB18, EIF3I, ERLIN1, IPO5, PPP3CB, SLC25A3, H2AJ, KPLCE, FLNC, HNRNPK, RPS24, TUBB, NFS1, DNAJC10, AMY2B, HSD17B10, GRK2, HPR, ISYNA1, KRT1, DAD1, HSP90B1, FABP5, VWA8, ALDH3A2, PSMD13, RAB3GAP2, SLC25A1, CASP14, RPS16, RAC3, AHCY, EIF5A, RPS14, PCMT1, KRT17, YARS1, CLPB, GLUD2, PPP2R2D, PKP1, MTHFD1, PKLR, TAF15, PTPN1, MYL9, HRNR, ARL8B, S100A7, EEF1D, RPSA, RAB2B, UMPS, HLA-G, SYNCRIP, RER1, GPNMB, ALB, FARSA, SNRPD3, ANXA1, SLC41A2, COX6C, ALYREF, KRT6A, MAPK1, ATP1A2, DTYMK, ATP5PB, NEFL, GOT1, TRIM28, RAB11B, ANXA5, COPB2, COA7, TYMP, RAB21, NDUFA9, HSPA4L, ARL1, KRT25, MAT1A, ME1, FARP1, VAMP3, COQ8A, SEMG1, RAP1B, TFAM, PI4K2A, SFXN1, COPG2, PRKDC, DCXR, RAB1B, CAND2, TMEM167A, CLU, EIF3L, TOR1AIP1, RAB5B, SRPRB, PTBP1, VPS4A, MTHFD2, ORM1, YWHAZ, TRAP1, KRT13, RPS15, TGM1, PCYOX1, HARS1, SRSF3, RUNX1, SAR1A, PRDX6, LYZ, SERBP1, SFN, H2BC3, IDH1, IARS1, GMPPA, LDHA, CMPK1, VARS1, CSTB, STON2, PSMC1, DDX3X, EIF3D, ILF3, RPS8, PRPS2, DCD, SRP54, SRRT, TALDO1, DDX5, CAD, IMPA2, RPS7, VCL, HSPA4, APOD, RAP2B, PSMB5, LMNA, PARVB, GAPDH, HSPD1, C3, PSMD11, RPS20, RPL13, PPP3CA, NOMO2, RAB14, UBR5, NAP1L4, ALDH3B1, DES, PHB1, ACAT1, NDUFS2, IDH2, AP2B1, FUS, PRPS1L1, HSD17B12, UTS2, RPL10L, H2AC7, SMARCE1, CPNE3, PDIA3, HNRNPA1L2, DNM1L, APOE, TMEM131, PRSS3, HSPE1, PGAM5, RPS28, RRAS2, POF1B, RPS3A, NIPSNAP2, NVL, RAP2A, CKAP4, RCN1, RPL28, RPL19, UCHL5, SCGB2A1, VDAC2, RAB1A, PSMD8, LOC102724023, MLEC, MYL12A, GNA11, ACTB, ACKR1, PRR23D2, DLD, PMPCB, RAC2, IMMT, HBG1, APOA1, CPNE2, NUCLEOLIN, GET3, TUBA3E, PRDX2, HNRNPD, RAB7A, ARF4, VIM, EPPK1, ARL8A, CPVL, CKB, RALB, RAB6B, HNRNPA0, ZG16B, UFL1, JUP, HAL, CIT, PSMD3, OPA1, SSBP1, HNRNPCL1, CLTCL1, CCT7, ALDH7A1, ATP1A3, UBE2M, RPL35A, KRT71, KRT14, DLAT, G6PD, VDAC1, H2AC12, RUVBL2, QPCTL, PPP4R4, VDAC3, DPM1, RBM4, EMC2, PGRMC1, KRT83, UCK1, SHMT2, CAPN2, MCM4, OLFML3, AK4, ANK3, KRT76, RAC1, RPS19, RPS4Y1, NDUFA10, ATAD3B, MCM6, UBR4, TMED4, CCT4, TIPRL, RPS4Y2, KRT19, TMPO, SEC11A, EEF1E1, GBA1, CCT8, HBD, PHGDH, NSF, S100A9, UBE2D3, ALG1, ACADM, IDE, SEC22B, KRT31, TUBB4A, RPN1, EEF1A2, AGK, SBSN, CLPTM1L, UBB, PLBD2, ARL2, ELOC, HSPA1L, NDUFS3, H2BC17, A2M, ATP6V1B2, FLNB, PSMA5, PCBP2, MTX1, LAMP1, PLCB3, ATP5F1A, SNRPD2, UBC, ATXN10, PTPN2, RPS12, HADHA, MDN1, LMNB2, PARP1, GNAQ, RPS13, ERLIN2, CTBP2, STRAP, AIFM1, ORMDL3, H2AC20, SRSF6, CUX2, TADA2B, GNB1, PSMA7, ATP5PO, MYH9, DPH2, CCDC47, P4HB, LGALS3BP, RPL30, VAMP2, PSMC4, TIMM50, HSPA1B, H2BC21, TARS1, CUL5, FASN, STT3A, RFC2, EIF3B, NME1, CAT, ATP2A1, GAPDHS, EEF2, HNRNPAB, SRSF2, YBX1, NAPA, NME3, EFHC1, ADRB2, GM2A, YTHDF2, GALK1, EIF3G, MFN2, PPIA, DNM2, RAD51, PRDX1, EIF4E2, NUDC, LRRC59, HNRNPCL2, IDH3A, ILF2, LETM1, GNB3, ACP1, GNAS, PPP2R2C, PMPCA, EIF4A3, ATP6V1B1, NAP1L1, RAB10, TMED10, SHMT1, FLG2, GNAL, PFKM, HSPA9, TUBB4B, QARS1, HLA-E, RPS6, DSTN, FBXO32, UGGT1, MPST, PID1, EARS2, RPS23, PSMC2, SCGB1D1, KRT77, CCT3, KRT16, RAB8A, HPX, UPF1, TUBB2A, NSUN2, ORM2, SNRPA1, HNRNPA2B1, PFKL, CTSC, HNRNPU, DYNC1H1, PSMA8, KPRP, FEN1, DCUN1D5, RCN2, RAB6A, XRCC6, CNNM1, ATP2A2, CAPNS1, EFTUD2, DDX39A, GLUD1, KRAS, BLVRA, NTHL1, DENND5A, PSMD4, SLC25A31, RPS25, ACTN4, PSMB1, RPL24, TRIP13, FLOT1, NDUFA12, GANAB, PUM2, DDB1, IGF2BP3, HP, PC, RRAS, TMX3, ANXA2, SNRPB, KRT2, BAG2, TMEM33, APOA4, PPP2R2A, DMBT1, RPL23A, PPP2R2B, RHOT2, RPS27, KRT9, PABPC3, PSMC3, ACSL6, FBL, CCT2, RPS5, YIF1B, GDPD3, ALOXE3, ENO1, XPO1, SUCLG1, HNRNPH1, FLNA, RPL5, PLCB4, RPL38, KPNB1, RPN2, CFL2, PSMB4, MT-CO2, ACADSB, TUBB3, RPS2, PRPH, HNRNPF, KRT79, PSMA6, CFL1, PUM1, LPCAT1, KPNA2, HNRNPDL, LANCL1, HNRNPCL3
